Paper: PMC10965443
Source: Rummagene, which extracts columns of genes from supplementary tables. Genes are given as human symbols even where the study used another organism, and not in the table's order.

Column: 43588_2024_597_MOESM7_ESM.csv--Unnamed_0
Genes (80): ADD3, ALPG, ATP8B1, ATP9B, BASP1, BNC2, CCNA1, CEP85L, CXADR, DAB2, DGKH, DPP10, DPPA3, EPS15, EXOSC10, FOXP1, GABRA2, GAL, GTF2F1, H3Y1, HIPK3, KAZN, KHDC1L, KIF21A, KLF17, KLF3, KMT2C, LEUTX, LRFN5, MBD3L2, MBD3L2B, MBD3L3, MBD3L5, NALF1, NRG1, ODC1, OSBPL10, PABPN1, PNN, PNP, PRAMEF14, PRAMEF4, PTP4A1, PTPRK, RBBP6, RBM25, RCOR1, RESF1, RIMS2, RSRP1, RYBP, SLC2A3, SLC34A2, SLC39A10, SMARCA2, SRGAP1, SRSF8, SUSD2, TC2N, TFB1M, TFIP11, TFRC, TPRX1, TRIM43, TRIM43B, TRIM48, TRIM49, TRIM49B, TRIM49C, TRIM51, TRIM60, UNC80, USP7, WDR45B, WDR47, YPEL2, ZNF217, ZNF280A, ZNHIT6, ZSCAN4

Column: 43588_2024_597_MOESM13_ESM.xlsx-Panel_L-label
Genes (14): CFAP97, DGKH, DPPA3, KCNK1, KHDC1L, MFN1, RB1CC1, SAMD8, SLC2A3, SSH2, TFB1M, TRIM60, USP7, WDR45B

Column: 43588_2024_597_MOESM15_ESM.xlsx-Panel_B-tf
Genes (621): AHR, AIRE, ALX1, ALX3, ALX4, AP2A1, AP2B1, AR, ARID3A, ARID3B, ARID5A, ARID5B, ARNT, ARX, ASCL1, ASCL2, ATF1, ATF2, ATF3, ATF4, ATF6, ATF7, ATOH1, BACH1, BACH2, BARHL1, BARHL2, BARX1, BATF, BATF3, BCL11A, BCL6, BCL6B, BHLHA15, BHLHE22, BHLHE23, BHLHE40, BHLHE41, BMAL1, BSX, CCR7, CDX1, CDX2, CEBPA, CEBPB, CEBPD, CEBPE, CEBPG, CLOCK, CPEB1, CREB1, CREB3, CREB3L1, CREB3L2, CREB5, CREM, CRX, CSTA, CTCF, CTCFL, CUX1, CUX2, DBP, DLX1, DLX2, DLX3, DLX4, DLX5, DLX6, DMBX1, DMRT3, DPRX, DRGX, DUX4, DUXA, E2F1, E2F2, E2F3, E2F4, E2F5, E2F6, E2F7, E2F8, EBF1, EGR1, EGR2, EGR3, EGR4, EHF, ELF1, ELF2, ELF3, ELF4, ELF5, ELK1, ELK3, ELK4, EMX1, EMX2, EN1, EN2, EOMES, EPAS1, ERF, ERG, ESR1, ESR2, ESRRA, ESRRB, ESRRG, ESX1, ETS1, ETS2, ETV1, ETV2, ETV3, ETV4, ETV5, ETV6, EVX1, EVX2, FEV, FEZF1, FIGLA, FLI1, FOS, FOSB, FOSL1, FOSL2, FOXA1, FOXA2, FOXA3, FOXB1, FOXC1, FOXC2, FOXD1, FOXD2, FOXD3, FOXF2, FOXG1, FOXH1, FOXI1, FOXJ2, FOXJ3, FOXK1, FOXK2, FOXL1, FOXM1, FOXO1, FOXO3, FOXO4, FOXO6, FOXP1, FOXP2, FOXP3, FOXQ1, GABPA, GATA1, GATA2, GATA3, GATA4, GATA5, GATA6, GBX1, GBX2, GCM1, GCM2, GFI1, GFI1B, GLI2, GLI3, GLIS1, GLIS2, GLIS3, GMEB1, GMEB2, GRHL1, GRHL2, GSC, GSC2, GSX1, GSX2, HES1, HES2, HES5, HES7, HESX1, HEY1, HEY2, HIC1, HIC2, HIF1A, HINFP, HLF, HLTF, HMBOX1, HMX1, HMX2, HMX3, HNF1A, HNF1B, HNF4A, HNF4G, HOMEZ, HOXA1, HOXA10, HOXA11, HOXA13, HOXA2, HOXA5, HOXA9, HOXB13, HOXB2, HOXB3, HOXB5, HOXC10, HOXC11, HOXC12, HOXC13, HOXC9, HOXD11, HOXD12, HOXD13, HOXD3, HOXD8, HOXD9, HSF1, HSF2, HSF4, ID2, ID4, IKZF1, INSM1, IRF1, IRF2, IRF3, IRF4, IRF5, IRF7, IRF8, IRF9, IRX2, IRX5, ISL1, ISL2, ISX, JDP2, JUN, JUNB, JUND, KLF1, KLF12, KLF13, KLF14, KLF15, KLF16, KLF3, KLF4, KLF5, KLF6, KLF8, KLF9, LBX1, LBX2, LEF1, LHX2, LHX3, LHX4, LHX6, LHX8, LHX9, LIN54, LMX1A, LMX1B, LYL1, MAF, MAFB, MAFF, MAFG, MAFK, MAX, MAZ, MBD2, MECOM, MECP2, MED13, MEF2A, MEF2B, MEF2C, MEF2D, MEIS1, MEIS2, MEIS3, MEOX1, MEOX2, MESP1, MGA, MITF, MIXL1, MLX, MLXIP, MLXIPL, MNT, MNX1, MSC, MSX1, MSX2, MTF1, MXI1, MYB, MYBL1, MYBL2, MYC, MYCN, MYF6, MYOD1, MYOG, MZF1, NANOG, NEUROD1, NEUROD2, NEUROG1, NEUROG2, NFAT5, NFATC1, NFATC2, NFATC3, NFE2, NFE2L2, NFIA, NFIB, NFIC, NFIL3, NFIX, NFKB1, NFKB2, NFYA, NFYB, NFYC, NHLH1, NKX2-3, NKX2-5, NKX2-8, NKX3-1, NKX3-2, NKX6-1, NKX6-2, NOBOX, NOTO, NPAS2, NR1D1, NR1H3, NR1H4, NR1I2, NR1I3, NR2C1, NR2C2, NR2E1, NR2E3, NR2F1, NR2F2, NR2F6, NR3C1, NR3C2, NR4A1, NR4A2, NR5A2, NR6A1, NRF1, NRL, OLIG1, OLIG2, OLIG3, ONECUT1, ONECUT2, ONECUT3, OSR2, OTX1, OTX2, OVOL1, PATZ1, PAX1, PAX2, PAX3, PAX4, PAX5, PAX6, PAX7, PAX9, PBX1, PBX2, PBX3, PDX1, PHOX2A, PHOX2B, PITX1, PITX3, PKNOX1, PKNOX2, PLAG1, POU1F1, POU2F1, POU2F2, POU2F3, POU3F1, POU3F2, POU3F3, POU3F4, POU4F1, POU4F2, POU4F3, POU5F1, POU5F1B, POU6F1, POU6F2, PPARA, PPARG, PRDM1, PRDM4, PRDM6, PROP1, PROX1, PRRX1, PRRX2, PTF1A, RARA, RARB, RARG, RAX, RAX2, RBPJ, RBPJL, REL, RELA, RELB, REST, RFX1, RFX2, RFX3, RFX4, RFX5, RHOXF1, RORA, RORB, RORC, RREB1, RUNX1, RUNX2, RUNX3, RXRA, RXRB, RXRG, SALL4, SCRT1, SCRT2, SHOX, SHOX2, SIX1, SIX2, SIX3, SMAD2, SMAD3, SMAD4, SNAI1, SNAI2, SOX1, SOX10, SOX11, SOX13, SOX14, SOX15, SOX17, SOX18, SOX2, SOX21, SOX3, SOX4, SOX5, SOX6, SOX7, SOX8, SOX9, SP1, SP2, SP3, SP4, SP8, SPDEF, SPI1, SPIB, SPIC, SPZ1, SREBF1, SREBF2, SRF, STAT1, STAT2, STAT3, STAT4, STAT6, TAF1, TAL1, TBP, TBR1, TBX1, TBX15, TBX19, TBX2, TBX20, TBX21, TBX3, TBX4, TBX5, TBXT, TCF12, TCF21, TCF3, TCF4, TCF7, TCF7L1, TCF7L2, TCFL5, TEAD1, TEAD2, TEAD3, TEAD4, TEF, TFAP2C, TFAP4, TFCP2, TFDP1, TFE3, TFEB, TFEC, TGIF1, TGIF2, TGIF2LX, THRA, THRB, TP53, TP63, TP73, TRAF4, TWIST1, TWIST2, UNCX, USF1, USF2, VAX1, VAX2, VDR, VENTX, VEZF1, VSX1, VSX2, WT1, XBP1, YY1, YY2, ZBED1, ZBTB18, ZBTB33, ZBTB49, ZBTB6, ZBTB7A, ZBTB7B, ZBTB7C, ZEB1, ZFP28, ZFP42, ZFP82, ZFX, ZIC1, ZIC3, ZIC4, ZIM3, ZNF121, ZNF134, ZNF136, ZNF140, ZNF143, ZNF146, ZNF214, ZNF250, ZNF257, ZNF260, ZNF263, ZNF264, ZNF274, ZNF281, ZNF317, ZNF320, ZNF322, ZNF329, ZNF331, ZNF335, ZNF341, ZNF350, ZNF382, ZNF384, ZNF394, ZNF418, ZNF436, ZNF449, ZNF467, ZNF490, ZNF502, ZNF528, ZNF547, ZNF549, ZNF554, ZNF563, ZNF582, ZNF586, ZNF667, ZNF680, ZNF708, ZNF768, ZNF770, ZNF816, ZSCAN4

Column: 43588_2024_597_MOESM15_ESM.xlsx-Panel_B-label
Genes (20): BCL6B, GLIS1, HOMEZ, KLF15, KLF3, MAZ, PATZ1, PAX5, SOX11, SP1, SP2, SP3, VSX2, WT1, ZBED1, ZNF146, ZNF250, ZNF490, ZNF586, ZNF770

Column: 43588_2024_597_MOESM16_ESM.xlsx-Panel-tf
Genes (19): CEBPG, EBF1, FLI1, FOXD2, HOXA13, HOXD8, IRF5, KLF1, KLF12, KLF9, MEOX2, NANOG, NFKB1, NFKB2, NFYA, SOX21, SP1, ZNF350, ZNF768

Column: 43588_2024_597_MOESM16_ESM.xlsx-Panel-target
Genes (223): ACSS1, ALDH16A1, ALDH1L1, ALG1, ANAPC4, ANKRD13D, ANO1, AP1M1, APP, AQP3, ARHGAP4, ARHGAP8, ARRDC2, ARVCF, ATP1B1, ATP2A2, ATP6V0A1, ATP8B1, B3GALT4, B3GNT5, B4GALT1, BACH1, BAZ1A, BEST1, C1orf50, C20orf96, C3orf52, CAMK2D, CANT1, CARD19, CCDC85C, CCDC88C, CD55, CDC50A, CDCP1, CDK9, CDKN2B, CENPB, CENPH, CHMP6, CLASP2, CLCF1, CLDN1, CNOT3, COMTD1, CREB3L1, CRELD1, CSNK1A1, CYB561, DAPK2, DBN1, DCLRE1C, DMWD, DNAJC22, DNM2, DUSP4, EFNB2, ELL, ERMP1, EXOC7, EZR, F3, FGD4, FHL2, FLOT1, FUT4, FUT8, FZR1, GABPB2, GABRE, GALNT5, GCC2, GFER, GFOD2, GM2A, GOLGA5, GPN2, GPR137, GTF3C2, HID1, HNRNPH1, HRH1, IBTK, IL17RE, IL1RN, INO80C, IQGAP1, ITGB8, JAK1, JMJD4, JOSD1, KDM4B, KIF13B, KLC2, KLK11, KRT15, KTN1, LDLR, LIMA1, LPCAT2, LPIN1, LRCH4, LRRC26, LRRC8B, MAML1, MAN2A2, MAN2C1, MAP4K3, MBNL2, MBOAT7, MDN1, MED16, MED26, MEF2A, METTL17, MICAL1, MLPH, MOGS, MTHFS, MYBBP1A, MZF1, NBEAL2, NFKBIA, NFKBIE, NFYA, NT5C2, OCIAD1, ORMDL3, PAF1, PARD3, PARP6, PBX2, PCGF3, PDLIM5, PELO, PELP1, PIGC, PIGH, PJA1, PLD1, PMP22, POFUT2, POLL, PPM1D, PPP1R12C, PPP2R5B, PPP4R1, PRAC1, PRPF6, PRSS16, PTP4A3, PTPRE, RABGGTA, RAMP1, RAP1GAP, RCOR1, RDH13, REG4, REV3L, RIC8B, RND1, RRAS, SACK1G, SAMD9, SDSL, SEC16A, SEC31A, SEC61A1, SEMA4B, SERPINB6, SESN2, SGSM3, SH3GLB1, SHTN1, SIK3, SIRT1, SKIC2, SLC35A1, SLC7A11, SLC7A8, SLC9D1, SMC2, SMOX, SNX9, SOCS6, SPATA20, SPINK4, SRSF11, STK40, STX1A, STXBP5, SURF1, TARDBP, TES, THUMPD2, TJP2, TMCC1, TMEM125, TMEM131, TMEM214, TMEM53, TMEM92, TP53INP2, TPM1, TRIM16, TRMT13, WIZ, ZBED6, ZDHHC1, ZFAND6, ZMAT5, ZNF296, ZNF3, ZNF33B, ZNF37A, ZNF544, ZNF574, ZNF600, ZNF652, ZNF655, ZNF821, ZNHIT1, ZSWIM6
